Paper: PMC4266984
Source: Rummagene, which extracts columns of genes from supplementary tables. Genes are given as human symbols even where the study used another organism, and not in the table's order.

Column: 13039_2014_61_MOESM2_ESM.xls-Chr19_q-arm_Genotyping_Data-Associated_Gene
Genes (423): ACP7, ACTN4, ADM5, AKT1S1, AKT2, ALDH16A1, ANKRD27, AP2A1, AP2S1, APOC1, APOC4, ARHGAP35, ARHGEF1, ATF5, ATP4A, AURKC, B9D2, BCKDHA, BICRA, BLOC1S3, BSPH1, C19orf12, C19orf18, C19orf33, C19orf47, C5AR1, CABP5, CACNG6, CACNG8, CARD8, CATSPERG, CBLC, CCNE1, CD22, CD33, CEACAM16, CEACAM18, CEACAM19, CEACAM21, CEACAM4, CEACAM5, CEACAM6, CEACAM7, CEBPA, CEBPG, CEP89, CHST8, CLASRP, CLC, CLIP3, CLPTM1, CNFN, CNOT3, CPT1C, CRX, CTU1, CYP2A13, CYP2A6, CYP2S1, DHX34, DKKL1, DMKN, DMWD, DPF1, DYRK1B, ECH1, EHD2, ELSPBP1, EMC10, EML2, EPS8L1, ERCC2, ETHE1, ETV2, EXOC3L2, FAM187B, FBL, FBXO27, FCAR, FCGBP, FCGRT, FFAR1, FFAR2, FIZ1, FOXA3, FPR3, FUT2, FXYD3, FXYD5, GAPDHS, GARRE1, GEMIN7, GMFG, GNG8, GP6, GPATCH1, GPI, GRAMD1A, GRIK5, GRIN2D, GYS1, HAMP, HAS1, HIF3A, HNRNPL, HNRNPUL1, HPN, HSD17B14, IFNL1, IFNL2, IFNL3, IGFL1, IGFL4, IGFLR1, IGLON5, IL4I1, IRGC, ITPKC, IZUMO1, IZUMO2, JOSD2, KASH5, KCNA7, KCNJ14, KCNK6, KCTD15, KDELR1, KIR2DL3, KIR2DL4, KIR3DL1, KIRREL2, KLK13, KLK15, KLK2, KLK3, KLK4, KLK7, KLK8, KPTN, LAIR2, LEUTX, LGALS13, LGALS14, LGI4, LIG1, LILRA3, LILRA4, LILRA5, LILRB1, LILRB2, LILRB4, LILRB5, LIN7B, LIPE, LRP3, LRRC4B, LSM14A, LSR, LTBP4, LYPD3, MAG, MAP3K10, MAP4K1, MARK4, MBOAT7, MED29, MEGF8, MIA, MRPS12, MYADM, MYBPC2, MYH14, MZF1, NANOS2, NAPSA, NECTIN2, NFKBIB, NLRP11, NLRP12, NLRP13, NLRP2, NLRP4, NLRP5, NLRP7, NLRP8, NLRP9, NOP53, NOSIP, NOVA2, NPHS1, NTF4, NUCB1, NUDT19, NUMBL, ODAD1, OPA3, OSCAR, PAF1, PAK4, PDCD5, PEPD, PIH1D1, PLA2G4C, PLAUR, PLD3, PLEKHA4, PLEKHG2, PNMA8A, POLD1, POLR1G, POP4, PPFIA3, PPM1N, PPP1R12C, PPP1R13L, PPP1R14A, PPP1R15A, PPP1R37, PPP2R1A, PPP5C, PRKD2, PRODH2, PROSER3, PRPF31, PRR19, PRX, PSG1, PSG3, PSG9, PSMC4, PSMD8, PTGIR, PTH2, PTOV1, PTPRH, RAB4B, RABAC1, RASGRP4, RASIP1, RBM42, RDH13, RFPL4A, RHPN2, RPS11, RPS19, RPS5, RSPH6A, RUVBL2, RYR1, SAE1, SBK2, SCAF1, SCGB2B2, SDHAF1, SELENOW, SHANK1, SHISA7, SHKBP1, SIGLEC11, SIGLEC12, SIGLEC16, SIGLEC5, SIGLEC6, SIGLEC7, SIGLEC8, SIGLEC9, SIGLECL1, SIPA1L3, SIX5, SLC17A7, SLC1A5, SLC27A5, SLC7A10, SLC7A9, SLC8A2, SMG9, SNRNP70, SNRPA, SPINT2, SPTBN4, SSC5D, STRN4, SULT2A1, SULT2B1, SUPT5H, SYMPK, SYNGR4, SYT3, TBC1D17, TBCB, TDRD12, TGFB1, TMEM143, TMEM147, TMEM150B, TNNI3, TNNT1, TRIM28, TRPM4, TSHZ3, TSKS, TSLIG3C, TULP2, U2AF2, UBA2, UBE2S, UQCRFS1, URI1, USF2, USP29, VN1R1, VN1R4, VRK3, VSIG10L, VSTM2B, WDR62, WDR87, WDR88, WTIP, XRCC1, ZC3H4, ZFP30, ZIK1, ZIM2, ZNF112, ZNF114, ZNF134, ZNF135, ZNF146, ZNF17, ZNF175, ZNF180, ZNF181, ZNF211, ZNF221, ZNF227, ZNF229, ZNF233, ZNF234, ZNF256, ZNF274, ZNF28, ZNF285, ZNF30, ZNF304, ZNF320, ZNF324, ZNF329, ZNF331, ZNF382, ZNF415, ZNF416, ZNF418, ZNF419, ZNF420, ZNF432, ZNF444, ZNF460, ZNF461, ZNF470, ZNF471, ZNF473, ZNF507, ZNF527, ZNF534, ZNF536, ZNF540, ZNF541, ZNF543, ZNF544, ZNF546, ZNF547, ZNF549, ZNF551, ZNF566, ZNF567, ZNF568, ZNF570, ZNF573, ZNF575, ZNF581, ZNF582, ZNF583, ZNF584, ZNF585A, ZNF586, ZNF599, ZNF606, ZNF607, ZNF610, ZNF611, ZNF613, ZNF616, ZNF665, ZNF667, ZNF677, ZNF71, ZNF765, ZNF766, ZNF772, ZNF773, ZNF776, ZNF780B, ZNF784, ZNF787, ZNF790, ZNF792, ZNF793, ZNF8, ZNF805, ZNF808, ZNF813, ZNF816, ZNF835, ZNF837, ZNF845, ZNF850, ZSCAN18, ZSCAN22, ZSCAN4, ZSCAN5A, ZSCAN5B, ZSWIM9
